Paper: PMC8634196
Gene lists read by software from the paper's tables and supplementary files (Rummagene). Names were converted to human gene symbols, whatever the organism studied; row order is not kept.

Column: 2021_279248_DE_KOCK_SUPPL_TABLES.xlsx-Supplementary_Table_1-Unnamed_1
Genes (652): A2M, ABCB4, ABCC3, ABCG1, ABCG4, ABLIM3, ACCSL, ACE, ACRBP, ADAM32, ADGRA2, ADGRV1, AGTR1, AKAP12, ALKAL2, ALPK2, AMOTL2, ANGPT2, ANK3, ANKRD55, ANO9, AOC1, APLP1, APOBEC3A, APOE, AQP2, AQP9, AR, ARMC9, ARMCX2, ASAP2, ASPHD1, ATP1B4, ATP8B1, AXL, B4GALNT1, BAALC, BAIAP2L1, BAIAP3, BAMBI, BANK1, BATF2, BCAR3, BDNF, BEND2, BEST3, BMP6, BOC, BPIFC, C1QTNF12, C1QTNF4, C2, C3orf52, C3orf70, C5AR1, CA12, CA13, CA8, CABCOCO1, CACNA1H, CACNG8, CADM4, CALCRL, CALD1, CALHM5, CAMP, CAMSAP3, CAPN11, CAPN12, CASS4, CATSPERB, CAV1, CCDC126, CCDC170, CCDC175, CCDC3, CCL1, CCL17, CCL18, CCL22, CCL24, CCL3L3, CCL4, CCL4L2, CCL5, CCL7, CCNI2, CCNJL, CCR3, CCR4, CCR7, CD177, CD1A, CD1B, CD1C, CD1E, CD200R1L, CD207, CD209, CD226, CD44, CD80, CDH6, CDHR1, CDK15, CDSN, CDX1, CELA2B, CETP, CFAP161, CFAP45, CFAP73, CHADL, CHI3L1, CHRM2, CHSY3, CLC, CLDN1, CLDN11, CLDN14, CLDN5, CLDN9, CLEC10A, CLEC1B, CLEC4C, CMTM5, CNNM1, COBL, COL13A1, COL15A1, COL4A1, COL5A2, COL6A1, COL6A2, COLEC12, COXFA4L3, CPE, CPNE4, CR1, CREB3L1, CRLF2, CRYGD, CSF1, CSRP2, CTSE, CTSF, CXCL10, CXCL11, CXCL13, CXXC4, CYP11A1, CYP3A5, DAAM1, DAB2IP, DCSTAMP, DES, DGKG, DGKI, DKK1, DNAAF3, DNM3, DOK6, DPF3, DUOX2, DYNC1I1, DYTN, DZIP1, EBF4, EBI3, EDDM13, EEIG1, EFCAB12, EFCAB13, EFNB2, EFS, EGF, EGR2, EGR3, EHD3, ELN, EML6, ENPP2, ENTHD1, ENTPD1, EPGN, EPHB3, ESYT3, ETV7, EXOC3L4, F13A1, F2R, F2RL2, F5, FABP4, FAM124A, FAM81B, FAT4, FBXO2, FCER1A, FCER2, FCGBP, FCGR3A, FGFR2, FGFR4, FLRT2, FNDC1, FOXD2, FOXO6, FUT1, FXYD7, G0S2, GABRR2, GADD45G, GAL, GALNT18, GASK1A, GATA3, GATA5, GBP1, GBP4, GBP5, GCOM1, GEM, GLB1L2, GLOD5, GNA14, GNAZ, GNG11, GNGT2, GP1BA, GP5, GP6, GP9, GPA33, GPAT3, GPC5, GPD1, GPR153, GPR171, GPR34, GPR65, GPR82, GPR84, GPR85, GPX3, GRIK3, GRIK4, GRIN2A, GRK5, GRTP1, GSTM5, GUCY1A1, GUCY1A2, GUCY1B1, GZMB, H2AC13, H2AC15, H2AC6, H2AC8, H2BC11, H2BC4, H2BC7, H2BC8, H3C10, H4C4, H4C5, H4C8, H4C9, HAMP, HEATR9, HEMGN, HEY1, HK3, HLA-DQA2, HLA-DQB2, HPN, HPSE, HRH4, HSPG2, HTR2A, IDO1, IFI27, IFI44, IFI44L, IFIT1, IFIT2, IFIT3, IFNLR1, IGF2BP3, IGFBP2, IGFN1, IGLON5, IGSF22, IKZF2, IL13, IL1R2, IL1RN, IL22RA2, IL4, IL7R, INHBA, INSM1, INSRR, INSYN2A, IRAG1, IRF4, IRS1, IRX3, ISCA1, ISG15, ISG20, ITGA1, ITGA11, ITGA6, ITGB3, ITGB5, ITPKA, JAM3, KALRN, KCNA3, KCNJ4, KCNK13, KCNN3, KCNQ4, KCTD19, KIAA1671, KIF25, KIF7, KIRREL1, KIT, KL, KRT17, KRT2, KRT4, KRT79, KY, L1CAM, LAD1, LAG3, LAIR2, LAMB1, LAMP3, LAMP5, LARGE1, LAYN, LCN2, LEFTY1, LEP, LGALS3BP, LGALSL, LILRB5, LINGO3, LIPH, LOC102723475, LOXHD1, LOXL3, LRRC32, LRRC4B, LRRC71, LRRC8B, LRRN3, LSMEM1, LTB, LTBP1, LTF, LTK, LURAP1L, LY6G6F, LY6G6F-LY6G6D, MAP1B, MAP1LC3B2, MAP7D2, MARCO, MATN2, MCF2L, MEIS1, METTL24, MGAT5B, MGP, MMP1, MMP12, MMP7, MMP8, MMP9, MMRN1, MOB3B, MORC1, MPEG1, MPL, MPPED2, MROH2A, MS4A2, MS4A3, MTARC2, MUC19, MUCL1, MX1, MYCT1, MYEOV, MYLK, MYO3B, MYZAP, NACA2, NAP1L3, NCCRP1, NDST3, NEGR1, NEIL1, NES, NEURL2, NEXN, NFIB, NID1, NID2, NLGN1, NLRP1, NOG, NOX3, NPB, NPR3, NR4A1, NRG4, NRGN, NRXN3, NT5E, OAS1, OAS2, OAS3, ODAD4, OLFM1, OLFM4, OLR1, OR2B6, OR2I1, OR8G3, ORM1, OSBPL6, P2RY10, P2RY12, P4HA2, PARD3, PARM1, PAWR, PCSK1N, PCSK6, PDCD1LG2, PDE2A, PDE5A, PDE8B, PDGFA, PDGFRB, PDLIM4, PDZK1IP1, PEAR1, PF4, PF4V1, PKD1L3, PKDCC, PLAAT4, PLCB4, PLCH1, PLEK2, PLEKHA6, PLEKHA7, PNOC, PNPLA1, PODNL1, PPARG, PPBP, PPIC, PRICKLE1, PRICKLE2, PRKAR2B, PRKCZ, PRKG1, PROSER2, PRR29, PRRT2, PRSS33, PTCRA, PTGIR, PTN, PTPRN, RAB30, RADIL, RAI14, RAMP3, RAP1B, RASAL1, RASGEF1C, RASIP1, RASL11B, RBPMS2, RCOR2, REEP1, RELN, REM1, RGS1, RGS13, RGS2, RGS8, RHD, RLN3, ROBO4, RORA, RSPH1, RTL9, RTN1, RTP4, RYR1, RYR2, S100B, S1PR1, SCG2, SCIMP, SCN1B, SCN3A, SDS, SEC14L5, SECTM1, SELP, SEMA3A, SEMA6B, SEPTIN10, SEPTIN5, SEZ6L2, SFTPD, SH2D2A, SH3BGRL2, SH3GL3, SH3TC2, SHANK2, SHB, SHROOM4, SIDT1, SIGLEC1, SLAMF9, SLC11A1, SLC12A8, SLC17A7, SLC41A2, SLC4A1, SLC4A3, SLC6A12, SLC6A13, SLC6A19, SLC6A4, SLC6A7, SLC7A14, SLFN14, SLIT3, SMPD3, SNCA, SNCG, SNN, SORCS1, SOWAHC, SPACA3, SPATC1, SPINK1, SPMIP8, SPOCK1, SPOCK2, SPP1, SPRED3, SPX, SRC, SRGAP3, ST6GALNAC2, STOM, STUM, STYK1, STYXL2, SULT2B1, SYNM, SYNPO, TACSTD2, TBXA2R, TC2N, TCERG1L, TCN1, TDRD3, TDRD9, TDRP, TEAD3, TEAD4, TENT5B, TERT, TEX101, TEX14, TGFB1, TGFBI, TGM2, TLN1, TLR3, TLR7, TM4SF1, TMEM17, TMEM198, TMEM38A, TMEM40, TMEM74B, TMPRSS3, TMSB15A, TMSB4Y, TMT1B, TMTC1, TNFSF11, TNNI2, TNNI3, TPSAB1, TPSB2, TPSD1, TRAPPC3L, TREM2, TREML1, TRH, TRHDE, TRIM10, TRIM40, TRIM71, TRPC6, TRPM6, TSKU, TSPAN12, TSPAN15, TSPAN18, TSPAN33, TSPAN9, TTC22, TTLL9, TTYH2, TUBA4A, TUBB1, TVP23A, ULBP1, UPB1, USP18, VEGFC, VIL1, WFDC1, WHRN, WNT11, WNT5A, WNT9A, XCR1, XIRP1, XIRP2, ZFHX2, ZFPM2, ZNF366, ZNF853

Column: 2021_279248_DE_KOCK_SUPPL_TABLES.xlsx-Supplementary_Table_1-Unnamed_2
Genes (649): A2M, ABCB4, ABCC3, ABCG1, ABCG4, ABLIM3, ACCSL, ACE, ACRBP, ADAM32, ADGRA2, ADGRV1, AGTR1, AKAP12, ALKAL2, ALPK2, AMOTL2, ANGPT2, ANK3, ANKRD55, ANO9, AOC1, APLP1, APOBEC3A, APOE, AQP2, AQP9, AR, ARMC9, ARMCX2, ASAP2, ASPHD1, ATP1B4, ATP8B1, AXL, B4GALNT1, BAALC, BAIAP2L1, BAIAP3, BAMBI, BANK1, BATF2, BCAR3, BDNF, BEND2, BEST3, BMP6, BOC, BPIFC, C1QTNF12, C1QTNF4, C2, C3orf52, C3orf70, C5AR1, CA12, CA13, CA8, CABCOCO1, CACNA1H, CACNG8, CADM4, CALCRL, CALD1, CALHM5, CAMP, CAMSAP3, CAPN11, CAPN12, CASS4, CATSPERB, CAV1, CCDC126, CCDC170, CCDC175, CCDC3, CCL1, CCL17, CCL18, CCL22, CCL24, CCL3L3, CCL4, CCL4L2, CCL5, CCL7, CCNI2, CCNJL, CCR3, CCR4, CCR7, CD177, CD1A, CD1B, CD1C, CD1E, CD200R1L, CD207, CD209, CD226, CD44, CD80, CDH6, CDHR1, CDK15, CDSN, CDX1, CELA2B, CETP, CFAP161, CFAP45, CFAP73, CHADL, CHI3L1, CHRM2, CHSY3, CLC, CLDN1, CLDN11, CLDN14, CLDN5, CLDN9, CLEC10A, CLEC1B, CLEC4C, CMTM5, CNNM1, COBL, COL13A1, COL15A1, COL4A1, COL5A2, COL6A1, COL6A2, COLEC12, COXFA4L3, CPE, CPNE4, CR1, CREB3L1, CRLF2, CRYGD, CSF1, CSRP2, CTSE, CTSF, CXCL10, CXCL11, CXCL13, CXXC4, CYP11A1, CYP3A5, DAAM1, DAB2IP, DCSTAMP, DES, DGKG, DGKI, DKK1, DNAAF3, DNM3, DOK6, DPF3, DUOX2, DYNC1I1, DYTN, DZIP1, EBF4, EBI3, EEIG1, EFCAB12, EFCAB13, EFNB2, EFS, EGF, EGR2, EGR3, EHD3, ELN, EML6, ENPP2, ENTHD1, ENTPD1, EPGN, EPHB3, ESYT3, ETV7, EXOC3L4, F13A1, F2R, F2RL2, F5, FABP4, FAM124A, FAM81B, FAT4, FBXO2, FCER1A, FCER2, FCGBP, FCGR3A, FGFR2, FGFR4, FLRT2, FNDC1, FOXD2, FOXO6, FUT1, FXYD7, G0S2, GABRR2, GADD45G, GAL, GALNT18, GASK1A, GATA3, GATA5, GBP1, GBP4, GBP5, GCOM1, GEM, GLB1L2, GLOD5, GNA14, GNAZ, GNG11, GNGT2, GP1BA, GP5, GP6, GP9, GPA33, GPAT3, GPC5, GPD1, GPR153, GPR171, GPR34, GPR65, GPR82, GPR84, GPR85, GPX3, GRIK3, GRIK4, GRIN2A, GRK5, GRTP1, GSTM5, GUCY1A1, GUCY1A2, GUCY1B1, GZMB, H2AC13, H2AC15, H2AC6, H2AC8, H2BC11, H3C10, H3C4, H4C4, H4C5, H4C8, H4C9, HAMP, HEATR9, HEMGN, HEY1, HK3, HLA-DQA2, HLA-DQB2, HPN, HPSE, HRH4, HSPG2, HTR2A, IDO1, IFI27, IFI44, IFI44L, IFIT1, IFIT2, IFIT3, IFNLR1, IGF2BP3, IGFBP2, IGFN1, IGLON5, IGSF22, IKZF2, IL13, IL1R2, IL1RN, IL22RA2, IL4, IL7R, INHBA, INSM1, INSRR, INSYN2A, IRAG1, IRF4, IRS1, IRX3, ISCA1, ISG15, ISG20, ITGA1, ITGA11, ITGA6, ITGB3, ITGB5, ITPKA, JAM3, KALRN, KCNA3, KCNJ4, KCNK13, KCNN3, KCNQ4, KCTD19, KIAA1671, KIF25, KIF7, KIRREL1, KIT, KL, KRT17, KRT2, KRT4, KRT79, KY, L1CAM, LAD1, LAG3, LAIR2, LAMB1, LAMP3, LAMP5, LARGE1, LAYN, LCN2, LEFTY1, LEP, LGALS3BP, LGALSL, LILRB5, LINGO3, LIPH, LOC102723475, LOXHD1, LOXL3, LRRC32, LRRC4B, LRRC71, LRRC8B, LRRN3, LSMEM1, LTB, LTBP1, LTF, LTK, LURAP1L, LY6G6F, MAP1B, MAP1LC3B2, MAP7D2, MARCO, MATN2, MCF2L, MEIS1, METTL24, MGAT5B, MGP, MMP1, MMP12, MMP7, MMP8, MMP9, MMRN1, MOB3B, MORC1, MPEG1, MPL, MPPED2, MROH2A, MS4A2, MS4A3, MTARC2, MUC19, MUCL1, MX1, MYCT1, MYEOV, MYLK, MYO3B, MYZAP, NACA2, NAP1L3, NCCRP1, NCOR2, NDST3, NEGR1, NEIL1, NES, NEURL2, NEXN, NFIB, NID1, NID2, NLGN1, NLRP1, NOG, NOX3, NPB, NPR3, NR4A1, NRG4, NRGN, NRXN3, NT5E, OAS1, OAS2, OAS3, ODAD4, OLFM1, OLFM4, OLR1, OR2B6, OR2I1, OR8G3, ORM1, OSBPL6, P2RY10, P2RY12, P4HA2, PARD3, PARM1, PAWR, PCSK1N, PCSK6, PDCD1LG2, PDE2A, PDE5A, PDE8B, PDGFA, PDGFRB, PDLIM4, PDZK1IP1, PEAR1, PF4, PF4V1, PKD1L3, PKDCC, PLA2G2C, PLAAT4, PLCB4, PLCH1, PLEK2, PLEKHA6, PLEKHA7, PNOC, PNPLA1, PODNL1, PPARG, PPBP, PPIC, PRICKLE1, PRICKLE2, PRKAR2B, PRKCZ, PRKG1, PROSER2, PRR29, PRRT2, PRSS33, PTCRA, PTGIR, PTN, PTPRN, RAB30, RADIL, RAI14, RAMP3, RAP1B, RASAL1, RASGEF1C, RASIP1, RASL11B, RBPMS2, RCOR2, REEP1, RELN, REM1, RGS1, RGS13, RGS2, RGS8, RHD, RLN3, ROBO4, RORA, RSPH1, RTL9, RTN1, RTP4, RYR1, RYR2, S100B, S1PR1, SCG2, SCIMP, SCN1B, SCN3A, SDS, SEC14L5, SECTM1, SELP, SEMA3A, SEMA6B, SEPTIN10, SEPTIN5, SEZ6L2, SFTPD, SH2D2A, SH3BGRL2, SH3GL3, SH3TC2, SHANK2, SHB, SHROOM4, SIDT1, SIGLEC1, SLAMF9, SLC11A1, SLC12A8, SLC17A7, SLC41A2, SLC4A1, SLC4A3, SLC6A12, SLC6A13, SLC6A19, SLC6A4, SLC6A7, SLC7A14, SLFN14, SLIT3, SMPD3, SNCA, SNCG, SNN, SORCS1, SOWAHC, SPACA3, SPATC1, SPINK1, SPMIP8, SPOCK1, SPOCK2, SPP1, SPRED3, SPX, SRC, SRGAP3, ST6GALNAC2, STOM, STUM, STYK1, SULT2B1, SYNM, SYNPO, TACSTD2, TBXA2R, TC2N, TCERG1L, TCN1, TDRD3, TDRD9, TDRP, TEAD3, TEAD4, TENT5B, TERT, TEX101, TEX14, TGFB1, TGFBI, TGM2, TLN1, TLR3, TLR7, TM4SF1, TMEM17, TMEM198, TMEM38A, TMEM40, TMEM74B, TMPRSS3, TMSB15A, TMSB4Y, TMT1B, TMTC1, TNFSF11, TNNI2, TNNI3, TPSAB1, TPSB2, TPSD1, TRAPPC3L, TREM2, TREML1, TRH, TRHDE, TRIM10, TRIM40, TRIM71, TRPC6, TRPM6, TSKU, TSPAN12, TSPAN15, TSPAN18, TSPAN33, TSPAN9, TTC22, TTLL9, TTYH2, TUBA4A, TUBB1, TVP23A, ULBP1, UPB1, USP18, VEGFC, VIL1, WFDC1, WHRN, WNT11, WNT5A, WNT9A, XCR1, XIRP1, XIRP2, ZFHX2, ZFPM2, ZNF366, ZNF853

Column: 2021_279248_DE_KOCK_SUPPL_TABLES.xlsx-Supplementary_Table_2-Unnamed_2
Genes (137): A2M, ALDH2, ALOX5, ALOX5AP, ALYREF, APLP2, APOL2, ARF3, B2M, BAZ1A, BPI, BST2, CD1A, CD1C, CDC5L, CMPK2, CNTRL, COX20, COXFA4L3, CPA3, CTSH, CTSL, CYP2S1, DDX27, DHRS9, DTX3L, ECSIT, EIF2AK2, EMP3, ENPP3, FCGBP, FUNDC2, GBP4, GBP5, GZMB, HBE1, HCK, HFE, HLA-A, HLA-B, HLA-C, HLA-DMA, HLA-DMB, HLA-DPA1, HLA-DPB1, HLA-DQA2, HLA-DQB1, HLA-E, HSD3B7, HSPG2, HVCN1, IFI35, IFI44, IFIT1, IFIT2, IFIT3, IFITM3, IGFBP2, IL1RAP, ISG15, ITGA4, ITGB5, KIF11, KIT, LAP3, LCP2, LGALS3BP, LTF, LY6E, LYVE1, MAP2K3, MFN1, MMP14, MOV10, MPHOSPH10, MT-CO1, MX1, MX2, MYO1F, MYOF, NCS1, NDFIP1, NDUFA3, NMI, NOLC1, OAS2, OAS3, OTULINL, PARP10, PARP14, PARP9, PC, PLSCR1, PML, PSMD4, PSME2, RCN1, RIGI, RMDN3, RNF130, RNF213, RPS24, RPS28, RRP9, RSAD2, RSL1D1, RTN1, S100B, SAMHD1, SCO1, SERPING1, SERPINH1, SLC38A2, SLC43A3, SP100, SPN, SRC, SSR3, STAT1, STAT2, TAP1, TAP2, TAPBP, TF, TFRC, THOC1, TIMP1, TMEM256, TOP2A, TRAFD1, TRIM21, UBE2L6, URB2, VIM, WARS1, WDR46, YME1L1
